Source: Rummagene, which extracts columns of genes from supplementary tables. Genes are given as human symbols even where the study used another organism, and not in the table's order.

Genes (17): ASAH1, ASCC1, ATP7A, BICD2, DGUOK, DYNC1H1, EXOSC3, EXOSC8, EXOSC9, RBM7, SCO2, SLC25A21, TBCD, TFG, TK2, VAPB, VRK1
Column: 13023_2020_1669_MOESM2_ESM.xlsx-Aufteilung_nach_Art-Unnamed_2
Caption: and muscle disorders (https://neuromuscular.wustl.edu/) [9]. This approach revealed the expression of a total of **2**  Additional file 2: Table 2. Proteins of neuromuscular relevance expressed in human skin fibroblasts: Expression of 257 proteins is categorized according to different genetically caused diseased impacting on proper function of motoneurons, the peripheral nervous system, the neuromuscular junction, and the muscle fibre

Genes (11): ATL1, ATL3, CCT5, DNMT1, ELP1, NAGLU, PLD3, RNF170, SPTLC1, SPTLC2, TECPR2
Column: 13023_2020_1669_MOESM2_ESM.xlsx-Aufteilung_nach_Art-Unnamed_16

Paper: PMC7874489
